Paper: PMC8313569
Gene lists read by software from the paper's tables and supplementary files (Rummagene). Names were converted to human gene symbols, whatever the organism studied; row order is not kept.

Column: 41598_2021_Article_94701.nxml--Gene_symbol
Caption: The approach and workflow of this study was illustrated in Fig. **1**  The dysregulated SFs in HCC tumor tissues compared with adjacent normal tissuesMBNL2SRSF8SRSF5DDX19BC9orf78QKIMBNL3DDX3XRBMXL1RBMS1ZC3H13INTS6RBM7CLK1CELF2SRSF6PPIL4RBM47PRPF3DDX41PUF60THOC5RBM3PRCCSNRPBLSM4MSI1ILF2RNF213SNRPEDHX34SF3B4FAM50APCBP4IGF2BP3NELFEDDX39AHSPB1DNAJC6CDC40
Genes (40): C9orf78, CDC40, CELF2, CLK1, DDX19B, DDX39A, DDX3X, DDX41, DHX34, DNAJC6, FAM50A, HSPB1, IGF2BP3, ILF2, INTS6, LSM4, MBNL2, MBNL3, MSI1, NELFE, PCBP4, PPIL4, PRCC, PRPF3, PUF60, QKI, RBM3, RBM47, RBM7, RBMS1, RBMXL1, RNF213, SF3B4, SNRPB, SNRPE, SRSF5, SRSF6, SRSF8, THOC5, ZC3H13

Column: 41598_2021_94701_MOESM1_ESM.xlsx-SFgene-Supplementary_Table_1_Gene_list_of_404_Splicing_factors
Caption: from SpliceAid 2 (http://193.206.120.249/splicing_tissue.html)15. The list of 404 SFs were provided in Supplementary Table **S1**  Supplementary Table S1
Genes (397): ACIN1, AGGF1, ALYREF, AQR, ARGLU1, BAG2, BCAS1, BCAS2, BUB3, BUD13, BUD31, C1QBP, C9orf78, CACTIN, CCAR1, CCAR2, CCDC12, CCNQ, CD2BP2, CDC40, CDC5L, CDK10, CDK11A, CDK12, CELF1, CELF2, CELF3, CELF4, CELF5, CELF6, CFAP20, CHERP, CIRBP, CLASRP, CLK1, CLK2, CLK3, CLK4, CLNS1A, CPSF6, CRNKL1, CSN3, CTNNBL1, CWC15, CWC22, CWC25, CWC27, DDX1, DDX17, DDX18, DDX19A, DDX19B, DDX20, DDX21, DDX23, DDX27, DDX39A, DDX39B, DDX3X, DDX3Y, DDX41, DDX42, DDX46, DDX5, DDX50, DDX6, DHX15, DHX16, DHX30, DHX34, DHX35, DHX36, DHX38, DHX40, DHX57, DHX8, DHX9, DNAJC6, DNAJC8, EEF1A1, EFTUD2, EIF2S2, EIF3A, EIF4A3, ELAVL1, ELAVL2, ELAVL3, ELAVL4, ESS2, FAM32A, FAM50A, FAM50B, FMR1, FRA10AC1, FRG1, FUBP1, FUBP3, FUS, GEMIN2, GEMIN5, GPATCH1, GPATCH11, GPATCH3, GPATCH8, GPKOW, GRSF1, HNRNPA0, HNRNPA1, HNRNPA2B1, HNRNPA3, HNRNPAB, HNRNPC, HNRNPCL1, HNRNPD, HNRNPDL, HNRNPF, HNRNPH1, HNRNPH2, HNRNPH3, HNRNPK, HNRNPL, HNRNPLL, HNRNPM, HNRNPR, HNRNPU, HNRNPUL1, HNRNPUL2, HSPA1A, HSPA1B, HSPA5, HSPA8, HSPB1, HTATSF1, IGF2BP3, IK, ILF2, ILF3, INTS1, INTS3, INTS4, INTS5, INTS6, INTS6L, INTS7, ISY1, JUP, KHDRBS1, KHDRBS3, KHSRP, KIN, LENG1, LSM1, LSM10, LSM2, LSM3, LSM4, LSM5, LSM6, LSM7, LSM8, LUC7L, LUC7L2, LUC7L3, MAGOH, MATR3, MBNL1, MBNL2, MBNL3, MFAP1, MFSD11, MOV10, MSI1, MSI2, MTREX, MYEF2, NAA38, NCBP1, NCBP2, NCBP3, NELFE, NKAP, NONO, NOSIP, NOVA1, NOVA2, NRIP2, NSRP1, NUDT21, NUMA1, PABPC1, PAXBP1, PCBP1, PCBP2, PCBP3, PCBP4, PDCD7, PHF5A, PLRG1, PNN, PPIE, PPIG, PPIH, PPIL1, PPIL2, PPIL3, PPIL4, PPM1G, PPP1CA, PPP1R8, PPWD1, PQBP1, PRCC, PRMT5, PRP4K, PRPF18, PRPF19, PRPF3, PRPF31, PRPF38A, PRPF38B, PRPF39, PRPF4, PRPF40A, PRPF40B, PRPF6, PRPF8, PSEN1, PSIP1, PTBP1, PTBP2, PTBP3, PUF60, QKI, RACK1, RALY, RALYL, RAVER1, RAVER2, RBBP6, RBFOX2, RBM10, RBM14, RBM15, RBM15B, RBM17, RBM22, RBM23, RBM25, RBM26, RBM27, RBM3, RBM39, RBM4, RBM42, RBM45, RBM47, RBM4B, RBM5, RBM7, RBM8A, RBMS1, RBMX, RBMX2, RBMXL1, RBMXL2, RNF113A, RNF20, RNF213, RNF34, RNF40, RNPC3, RNPS1, SAP18, SAP30BP, SART1, SDE2, SEC31B, SF1, SF3A1, SF3A2, SF3A3, SF3B1, SF3B2, SF3B3, SF3B4, SF3B5, SF3B6, SFPQ, SLU7, SMN1, SMNDC1, SMU1, SNIP1, SNRNP200, SNRNP25, SNRNP27, SNRNP35, SNRNP40, SNRNP48, SNRNP70, SNRPA, SNRPA1, SNRPB, SNRPB2, SNRPC, SNRPD1, SNRPD2, SNRPD3, SNRPE, SNRPF, SNRPG, SNRPN, SNU13, SNURF, SNW1, SPEN, SREK1, SRPK1, SRPK2, SRPK3, SRRM1, SRRM2, SRRT, SRSF1, SRSF10, SRSF11, SRSF12, SRSF2, SRSF3, SRSF4, SRSF5, SRSF6, SRSF7, SRSF8, SRSF9, SSB, STEEP1, SUGP1, SYF2, SYNCRIP, TAF15, TCERG1, TFIP11, THOC1, THOC2, THOC3, THOC5, THOC6, THOC7, THRAP3, TIA1, TIAL1, TNPO1, TOE1, TOP1MT, TOPORS, TRA2A, TRA2B, TRIM24, TRIR, TTC14, TXNL4A, U2AF1, U2AF1L4, U2AF2, U2SURP, UBL5, USP39, VIRMA, WBP11, WBP4, WDR77, WDR83, WTAP, XAB2, YBX1, YBX3, YJU2, YJU2B, ZBTB35, ZC3H11A, ZC3H13, ZC3H18, ZC3H4, ZC3HAV1, ZCCHC10, ZCCHC8, ZCRB1, ZFR, ZMAT2, ZMAT5, ZMYM3, ZNF207, ZNF326, ZNF346, ZNF830, ZRSR2

Column: 41598_2021_94701_MOESM5_ESM.xlsx-1-Unnamed_4
Caption: ZC3H13-associated AS events, 53 IGF2BP3-associated AS events, and 106 ZC3H13-associated AS events (Supplementary Table **S5**)  Supplementary Table S5
Genes (116): ACBD4, ADRA1A, AFMID, AIG1, ANKRD42, APOC3, APOLD1, AQP1, ARHGEF39, ATP5F1D, ATP5MF, BCAM, BCAS3, BCCIP, C2CD3, C9orf85, CAV1, CDCA3, CFLAR, CHEK1, CHID1, CLSPN, COA6, COQ4, COX6C, CYP4F3, CYREN, DAZAP1, DHRS12, DLD, DMGDH, DNPH1, EBNA1BP2, EIF3K, ELK4, ENOSF1, ESR1, ETFRF1, EXD3, FAM186B, FANCD2, FARP2, FBXO7, FDPS, GOLGA2, GRAMD1C, GTF2IRD2, H2AZ2, HMGB1, HPS1, IFT172, ING2, INO80E, IRF3, ISOC2, JOSD2, KHK, KIF20B, KIF4A, KLC4, KNG1, LAMP2, MASP1, MELK, METTL26, MPND, MRPL34, MTA1, MYO19, NAXD, NDE1, NEIL3, NEK2, NR1I3, OGG1, PCCB, PIK3R1, PLPP5, POLR2E, PRKAB1, PSIP1, PTPN2, PTRH2, RBM4, RCAN1, RCL1, REX1BD, RNF213, RPS6KA3, RTKN2, RUMY1, SCP2, SDHAF2, SEC22C, SEPSECS, SH2B1, SLC13A3, SLC20A2, SLC25A25, SLC27A5, SLC44A1, SLC66A2, SOD2, SUOX, TANK, TFPI, TOM1L1, TROAP, TSC22D1, UBAP2L, UNG, UNK, UROS, USO1, WDR45, ZFP41

Column: 41598_2021_94701_MOESM7_ESM.xlsx-pc_genes-Supplementary_Table_7_Gene_list_of_108_protein-coding_genes_of_AS_events_involved_in_the_SFs-AS_events_regulatory_network
Caption: genes according to the human gene annotation file, which were listed in Supplementary Table **S7**  Supplementary Table S7
Genes (108): ACBD4, ADRA1A, AFMID, AIG1, ANKRD42, APOC3, APOLD1, AQP1, ARHGEF39, BCAM, BCAS3, BCCIP, C2CD3, C9orf85, CAV1, CDCA3, CFLAR, CHEK1, CHID1, CLSPN, COA6, COQ4, COX6C, CYP4F3, DAZAP1, DHRS12, DLD, DMGDH, DNPH1, EBNA1BP2, EIF3K, ELK4, ENOSF1, ESR1, EXD3, FAM186B, FANCD2, FARP2, FBXO7, FDPS, GOLGA2, GRAMD1C, GTF2IRD2, H2AZ2, HMGB1, HPS1, IFT172, ING2, INO80E, IRF3, ISOC2, JOSD2, KHK, KIF20B, KIF4A, KLC4, KNG1, LAMP2, MASP1, MELK, MPND, MRPL34, MTA1, MYO19, NDE1, NEIL3, NEK2, NR1I3, OGG1, PCCB, PIK3R1, POLR2E, PRKAB1, PSIP1, PTPN2, PTRH2, RBM4, RCAN1, RCL1, RNF213, RPS6KA3, RTKN2, RUMY1, SCP2, SDHAF2, SEC22C, SEPSECS, SH2B1, SLC13A3, SLC20A2, SLC25A25, SLC27A5, SLC44A1, SLC66A2, SOD2, SUOX, TANK, TFPI, TOM1L1, TROAP, TSC22D1, UBAP2L, UNG, UNK, UROS, USO1, WDR45, ZFP41
